Gene lists read by software from the paper's tables and supplementary files (Rummagene). Names were converted to human gene symbols, whatever the organism studied; row order is not kept.

Genes (22): CTNNB1, ARID1A, EGFR, MET, IRS2, KEAP1, KRAS, CCNE1, NF1, TERT, TP53, NMRK1, APC, CDK12, NOTCH3, KIT, PIK3CA, MCL1, NFE2L2, PTPN11, AKT1, NRAS
Column: 41467_2024_46542_MOESM6_ESM.xlsx-Figure_2a-Unnamed_1

Genes (33): CD27, NCAM1, CD14, CD276, S100B, LAG3, STING1, GZMB, HAVCR2, PTPRC, PTEN, IDO1, IL7R, TNFRSF18, CD4, FOXP3, ICOS, CD68, PDCD1LG2, CD274, VSIR, CD163, CD40, CD8A, CD80, CTLA4, CEACAM8, ARG1, BCL2, SMN1, ESR1, CD34, CD44
Column: 41467_2024_46542_MOESM6_ESM.xlsx-Figure_3-Unnamed_1

Paper: PMC10928173
